Paper: PMC11624195 (part 1 of 4)
Gene lists read by software from the paper's tables and supplementary files (Rummagene). Names were converted to human gene symbols, whatever the organism studied; row order is not kept.

Column: 44319_2024_282_MOESM3_ESM.xlsx-Dataset_EV1-PDX_scRNAseq_marker_genes_p_1E_105
Genes (544): ZCCHC14, HDGFL3, PRG4, NFIB, PAM, FOS, ARHGAP29, TMEM263, NBEA, NFIA, FGF7, P3H1, ARHGEF12, SETBP1, GNG11, BCL7C, SERPINF1, SDC2, FILIP1L, MMP23B, IRX5, COX5A, KLF9, FBLN1, PFN2, FZD2, WWTR1, FAT1, POSTN, SMARCA2, EXT1, H3-3A, MFAP5, FAM114A1, CPXM1, PCK2, OLFML3, NCAM1, UAP1, COL11A1, CXCL14, AZIN2, FKBP9, NR1D1, CADM3, FTL, PPIB, THBS3, MPRIP, HMGN3, ADAM23, CDC42EP5, SEC31A, SVEP1, TCF4, FXYD1, TGFBR2, TCF7L2, ADAMTS1, RORA, DCHS1, ZEB1, TWIST1, CFL1, GPM6B, S100A6, MPDZ, GRB10, PLPP3, PDZRN3, ITGBL1, COPZ2, ITM2A, EPHA3, TBC1D8B, GOLIM4, DOCK2, METTL9, SFRP2, PLCB4, COL12A1, PRRX2, EHD2, GATM, ARPC3, CNPY2, GPX3, RBPMS, OSR2, UGDH, IKBIP, PENK, LRRC15, THBS4, RPL22L1, TNFAIP6, PCOLCE2, FIBIN, CD248, FST, RAP1B, WIPI1, TCEAL9, TIMP1, MEX3B, MFAP2, KHDRBS3, C1QB, DMD, KLHL13, COL5A2, PCDH18, PCDH7, NREP, PDIA5, FSTL1, ANTXR1, PTGFRN, CD68, FTH1, RUNX1T1, HOXC10, SEC62, GPC3, DDAH2, VIM, TJP1, PKD2, VASN, CRYAB, ASPN, COL6A3, H2AZ1, GAS1, C1orf122, SLC25A4, ACTN1, SMARCA1, LOXL3, FBLN2, CDC42BPA, CALD1, GULP1, ATP6V1G1, SPI1, LAMB2, AIF1, FAU, MMP2, LOXL2, SEC23A, MAGED1, ADAMTS2, DAB2IP, RHBDF1, IGSF10, CAVIN1, PRSS23, YBX3, GJA1, SRPX, CASK, IFT20, DIPK2A, PRELP, FNDC3B, EMILIN1, RAB8B, SPON1, COL4A1, EFEMP2, MRC2, MRC1, P4HA2, CTSC, TRIP6, HDLBP, CALU, DSEL, LIX1L, CALM1, MAGED2, B4GALT2, SLC44A1, LPP, DBN1, NCKAP1L, CDC42, LMAN1, DST, MYO1B, PPIC, RBP1, PTOV1, FYB1, RRAS, UTRN, SFRP1, GPC6, PLEK, VKORC1, SERPINE1, FKBP11, ZBTB20, LRP1, VCL, ARHGEF25, CAMK2N1, CD9, FYRD1, KLHDC2, SLC4A4, PALLD, SELENOM, FEZ1, IGFBP4, DNAJC10, GSTM3, MAP1B, PCDHGC3, PCOLCE, ACTB, DDR2, DNAAF9, PCDH19, GFPT2, RYK, SOX4, CFP, RCN1, GRIA3, EBF1, CCDC80, TMEM47, CLIC1, DCLK1, NFIX, SNTB2, HEG1, ARHGAP5, LAYN, ADGRL1, ABI3BP, NCKAP1, CORO1A, ATP8B1, LAMA4, CPEB1, TMSB4X, HOOK3, PODN, CDK14, NUDT4, SFRP4, ADAMTSL1, IGF1R, YAF2, SLCO3A1, PCSK5, ADAMTS12, ZNF521, DNAJC25, PTPN9, SHOX2, PLS3, CCND2, KRTCAP2, LAMC1, EGR1, TMSB10, CDH11, HES1, PF4V1, C1S, CIBAR1, EGR3, KREMEN1, IL11RA, CKAP4, DDAH1, COL8A1, SRPX2, JUN, PRRX1, CUL7, EFEMP1, SCN7A, CYRIB, VCAN, MARK1, COL1A2, TGFB3, FOSB, ARHGAP42, SERPINH1, HS6ST2, CCSER2, CREB3L1, CCN2, TMEM150A, CNN3, REL, C1QTNF3, FGFR1, RHOJ, COL6A2, IFT74, TBX15, FER, IGFBP7, GEM, MYH10, RCN3, CYBB, DPT, SLC39A13, C1QTNF2, SLIT2, PPFIBP1, RAMP2, TEAD1, TIMP3, PTGIS, PHLDB2, BMPR2, HOXC9, MORF4L2, TUBA1A, ZNF503, EPN2, FBN2, MARCKSL1, ELN, TUSC3, ITIH5, UCP2, ATP8B2, NEDD4, LTBP1, SLIT3, RARG, MEIS1, PBX1, CSF1, NID1, NENF, EFHD2, TGFB2, RPLP0, H3-3B, TNC, PRKCA, MEDAG, STRN3, ACVR1, ADAM12, CEBPD, DDX50, PMEPA1, TPBG, SAR1A, SEPTIN11, SAMD4A, OGN, FNDC1, KDELR2, GPC4, WLS, UBR1, TSHZ3, EGFR, FERMT2, FBN1, LOX, NEO1, LUM, NUDT4B, DPYSL3, ADGRA2, ZCCHC24, DDOST, ANGPTL2, TTC3, ZFHX4, DAG1, COL16A1, JAG1, RBFOX2, MOSMO, CACNA2D1, PRKG1, SLC16A2, SGCE, MMP14, ARPC2, TLR2, ERLEC1, TMEFF2, C1R, DNM1, BICC1, COL1A1, COL15A1, BNC2, NUMBL, NCF4, PARVA, THRA, PTPRD, TSC22D1, SPRY1, CTSK, CPNE8, APBB2, ACTG1, SUB1, TCEA3, SPTBN1, PDGFRL, TPM1, TGFB1, ARL3, RNF11, CTSS, GNAS, EFNA5, AR, NR2F2, TSHZ2, AEBP1, CDC16, S100A11, VEGFD, HOXC8, CRABP1, DCN, FOLR1, HOXC6, CCN1, COPG1, GPX8, BMP1, CNOT12, CTHRC1, PFN1, MAST4, FKBP14, EVA1B, AIDA, BGN, ANXA1, ERC1, CILP, UBE2E2, CYGB, THBS1, EPB41L3, GMFG, PLXDC2, FKBP7, ID3, NECTIN3, DNAJC1, CAV1, LAMB1, CLTA, ASAP2, CSRP2, AMMECR1, PDGFRA, GGCX, PLOD2, SH3D19, GNA11, CBX6, GJC1, EBF2, SPARC, KDM5B, CHPF2, COL14A1, SESN3, MXRA7, EFNB1, ENC1, WASL, COL5A1, OSR1, LCP1, NAV3, CDH13, NOVA1, FN1, MATN2, TNXB, CXCL12, THBS2, TLN2, RHOBTB3, LOXL1, SMTN, ERRFI1, CHL1, SULF1, GSN, LGI2, SERPING1, AMOTL2, GOLM2, ARF4, RNF130, LRRC17, MEIS2, GALNT17, MYC, TPM2, B9D1, FCER1G, FAP, EFNB2, TGFBR3, FZD1, INHBA, SPRY2, DLC1, OAF, LAMA2, HAS2, PTPRC, B3GNT9, ADAMTS5, LIMA1, OLFML2B, HTRA1, LGALSL, RBMS3, MBNL2, MAP1A, ACVR2A, FLRT2, COL3A1, PROS1, COL6A1, PTPRG

Column: 44319_2024_282_MOESM3_ESM.xlsx-Dataset_EV1-scRNAseq_of_Wu_et_al_EMBO_J_2020_marker_genes_p_1E_300
Genes (664): HAS2, MSC, RAMP1, OLFML3, MATN2, PRELP, CFH, CCN2, RBMS3, CD99L2, ARHGDIB, TUBB3, RAB34, MAP3K20, COL7A1, ROR1, HSPB6, PPFIBP1, CCN1, PXDN, COL6A1, ADD3, FSTL1, COLEC12, APBB2, CYB5R3, COL18A1, ASPN, EGFL6, EID1, MAP1B, SPRY1, RGS4, HLA-DPB1, ADGRE1, STEAP2, PTGES, VGLL3, ALDH1A1, CCBE1, DLK1, FSTL3, MAGI2, SCARA5, GPC6, FXYD6, GSTM5, RNF24, ADAMTS12, COL14A1, ROBO1, A4GALT, IFT57, DKK1, CSF1, RAI14, FRMD6, C1R, COL1A2, RCN1, TCF4, ARHGAP22, RGS3, RCN3, EPB41L2, FGFR1, TGFB3, NT5E, LTBP2, SLC44A1, MFAP5, DSEL, TCTN3, PLOD1, TUBB6, MLLT11, SORBS3, B3GNT9, TAC1, ITGA3, SFRP4, CYBRD1, ECM2, PLPP3, SRPX2, ANGPTL1, BMERB1, PRDX6, LRRN4CL, MARVELD1, UBTD1, MTMR11, RASD1, SCG5, HMGA2, EIF5A2, COL12A1, LY6E, MICALL2, SOD3, JAM3, TGFBI, NLGN2, TSPAN4, S100A13, GLI3, SGCE, LAMC1, GPX8, PLAT, SSC5D, LAMA4, COL16A1, CCDC80, ADAM12, TMEM47, TPST1, HSPG2, RTL8C, HSPB8, PLAU, SPON2, CPED1, TUSC3, PLPPR2, FAM180A, LIMA1, TSPAN3, SPART, LTBP4, CFL2, GINM1, SEPTIN11, BAG2, CILP, RRAD, NFATC4, ADAMTS2, F2RL2, PRICKLE2, ITGB1, MMP16, HOXA10, MYO1B, SEC24D, TTC28, PRRX1, SVEP1, CPE, ACTA2, ABCA6, MXRA8, PTPRG, HOXB7, ZEB1, IFI27, IL6ST, PRSS23, RARRES2, MFAP4, HEPH, LRP1, FKBP9, PLAC9, PMP22, COL8A1, FAM20A, ABCA8, ASPH, EBF1, ANGPTL4, TNNT1, PCDHGC3, EPDR1, LAMB2, FAP, UGDH, DNM1, LOXL2, CNRIP1, S100A16, TIMP3, TFPI, KIRREL1, LHFPL2, ANTXR2, SFRP2, NAV1, PFN2, TMEM119, CD99, SCD5, TMEM176A, MMP14, SEMA7A, MAP4K4, HGF, PHYHD1, LAMB1, PAM, F10, WWTR1, PIP4P2, EDNRB, NEXN, DENND2B, SGCB, TNFAIP6, FIBIN, COL6A2, ZCCHC24, GLIS3, FBLN2, TMEM59L, KITLG, TNC, SMTN, TPM2, DLC1, HLA-DRA, ATL1, ECSCR, B4GALNT1, LPAR1, OSR2, SERPINH1, EGFR, MICU3, CRTAP, GPC3, APOL1, TMEM176B, TPBG, EXTL2, TRIP6, CALD1, GAS1, SERPINE2, ZNF804A, SULT1A2, CD248, FBLIM1, LDB2, LTBP1, NHERF2, C1QTNF4, DST, COL1A1, SULF1, TWIST1, MFAP2, GEM, PDGFD, DDR2, MME, TSKU, FMO1, IFI27L2, MT1E, DCX, GNG11, UNC5B, TRAM2, ADGRA2, KANK2, CAVIN3, IGFBP7, SELENOM, ANK2, MECOM, TNN, ADAMTS5, ELN, IGF2, GSDME, MAMDC2, PDGFRB, HMCN1, FBXO17, CD70, POPDC3, GOLIM4, COPZ2, MYLK, NRSN2, LUM, CACNA2D1, CD74, TFPI2, MDK, ARID5B, IL20RB, MYOF, CKAP4, CAVIN1, FHL1, CD63, MMP2, ANPEP, DCN, FSCN1, SLC14A1, RHOJ, RSPO3, SERPINE1, LOXL1, COL5A1, MCC, CMBL, UACA, TPM4, DYNC2H1, BMP1, FAM3C, PLOD2, SPOCD1, CD276, COL6A3, VEGFD, SLC39A13, RBPMS, FOXS1, PCDH7, SYNGR2, DCLK1, FN1, SLIT3, MAP1A, TUBB2A, WLS, THY1, SLC7A11, MEIS2, ARC, DCBLD2, MRC2, OGN, ANGPTL2, ADORA2B, SLC16A4, PLEKHH2, GALNT5, CIBAR1, GFPT2, IL11RA, VCAM1, RUNX1T1, P3H4, LHFPL6, IGF1, GLT8D1, HSPB1, PLTP, C1QTNF6, EHD2, RAB23, CNPY4, LGALS3BP, PODN, HS3ST3A1, AKR1C3, ZIC1, RNASE4, NRCAM, CCDC8, AEBP1, VAT1, SMARCA1, SSPN, PTPRC, PLXDC1, IFITM3, COL4A1, CDKN1C, IKBIP, AASS, MRGPRF, VCAN, ADAMTSL1, ETV1, CNN3, ABCA10, ADIRF, MFGE8, SNX21, S100A6, NR2F2, CTSK, SPHK1, PLA2R1, CORO1A, GALNT16, CREB3L1, ADM, SMIM3, FBLN5, SHC1, ADAMTS1, PARVA, SMAD3, ID1, SERPINF1, MSX1, PTPN13, CXCL14, IGFBP4, MMP23B, EMILIN1, ADAM33, TCTN1, CPQ, SEMA3A, BEX3, COX7A1, FHOD3, COL4A2, PCDH18, DKK3, PDLIM4, STRA6, CA12, RECK, LGALS1, HOXA5, C5orf15, RHOBTB3, MOXD1, CRABP2, EMP1, DPT, PRR16, AKAP12, ISLR, CD37, POGLUT3, TIMP4, ZDHHC1, TCF7L2, NID1, PHACTR2, OLFML2A, IL1R1, RGS17, ZBTB20, OLFML2B, TSTD1, COL15A1, RGMA, PTGDS, F2R, HLA-DPA1, PKIG, CTNNAL1, POSTN, COL5A3, PCOLCE2, PLCD3, CERCAM, MYADM, OSMR, UCP2, OLFML1, THBS2, ZNF703, HIC1, PLPP1, CSPG4, EFEMP2, SVIL, STMN3, LGALS3, IGF2BP2, COL3A1, PROCR, TCEAL9, HDGFL3, OSTC, ALDH1L2, CTHRC1, LARP6, PAPPA, AFAP1, BGN, NTM, CRISPLD2, NNMT, OSR1, SH3PXD2A, IGF2BP3, ANTXR1, SHOX2, GGT5, OAF, SYDE1, G6PC3, IGFBP3, FAM114A1, VCL, SH3D19, TSHZ3, FEZ1, LDOC1, C1S, ITIH5, HLA-DRB1, TNXB, VIM, MXRA7, FAH, NXN, GLT8D2, KLK1, TAX1BP3, NBL1, PTN, NID2, TAGLN, SEMA5A, HTRA1, PDPN, TNS2, HLA-DRB5, LRRC17, ARSJ, FMOD, GPR176, SH3PXD2B, LCTL, HTRA3, SMOC2, TWIST2, FKBP7, MYH10, RBFOX2, PDLIM7, CYP1B1, RGS20, GDF15, WNT2, IGFBP6, PDGFRL, CXCL12, FHL2, GNG12, QPRT, GJA1, PRNP, GSN, PCOLCE, SERPING1, FGF7, HPSE2, TUBA1A, CLIP3, EGR1, RND3, PHLDB1, BASP1, CTSL, CALU, TEAD1, LAMA2, TGFBR3, NOVA1, STEAP1, MAP9, IGSF10, ACVR1, SPARC, EFEMP1, SPINT2, TBXA2R, CPXM1, VAMP8, FGF10, LOX, PLEKHA4, COL27A1, EGFLAM, MSRB3, CXCR4, EVA1A, PTGFR, SPOCK1, FXYD1, PLAGL1, CDH11, GSTM3, ARMCX2, TIMP1, POLR3G, MYL9, ZFHX4, PPIC, MMP11, TMTC3, AXL, SRPX, P3H3, TNFRSF6B, NECTIN3, ECM1, BNC2, SNAI2, DPYSL3, PLS3, TWSG1, GPC1, GULP1, PALLD, ABI3BP, TMEM98, FGF5, MMP19, TIMP2, CDKN2C, MAPRE3, JAM2, TCEAL7, PLXNA1, VEPH1, COL5A2, APOD, LAPTM5, HLA-DQB1, ARHGAP28, ANXA2, NR2F1, RGMB, CLMP, CAPN6, SPATS2L, GJC1, LAPTM4A, KDELR3, SLIT2, FBLN1, ITGA5, FHAD1, CHPF, FBN1, NFIA, FLNC, GSTT2B, P4HA2, PDLIM2, CAV1, BICC1, C8orf88, SHISA4, HEG1, PRKG1, GPNMB, PLSCR4, MAGED2, LEPROT, MXRA5, TSPAN5, FERMT2, TGFB1I1, PDGFRA, SPARCL1, FKBP10, CHN1

Column: 44319_2024_282_MOESM4_ESM.xlsx-DEGs_of_MDAMB231-Differentially_expressed_genes_downregulated_by_knockdown_of_ZCCHC24_log2_FC_-0_4_padj_0_05
Genes (572): MEF2A, SOD2, EPB41L1, SAMD8, HSP90B1, FUBP3, CKAP2L, CYBRD1, CSGALNACT2, NMNAT2, EXT2, NFKBIA, KDM7A, COQ10B, CDCP1, PLAUR, SMIM14, TOP2B, TMEM154, ZMIZ1, HBEGF, CYRIB, ENC1, MAPRE2, KMT5B, CELF2, ENPP1, IQSEC1, ZNF621, WIPF1, TMEM184C, LPGAT1, L1CAM, IL11, BMP1, SLC9A7, LAMC1, PTPRE, MRPS6, ZNF644, ITGAV, FOSL1, ST3GAL5, ATP1B1, MAPK8, FUT8, PRELID3B, WARS1, IL27RA, RSF1, LAPTM5, MUC5AC, ETV3, MANF, HID1, LAMB1, TINAGL1, ABR, CHRDL1, ADGRG1, PLPBP, CEMIP2, ADCY7, RCN2, SLC7A5, VMP1, MAGED1, TM9SF3, NUP54, SERPINE2, MAMLD1, ZFHX3, GTF3A, CPNE2, CMTM3, HSPA5, HNRNPUL2, TOP1, FAM114A1, ITGA2, PDZD8, IRF1, MT1E, EPS15, AAK1, ARL6IP5, FAM167A, CHST11, ADAMTS9, RAB1A, GLIS3, ANTXR1, UBE2E2, CORO2A, GNAQ, IGF2BP3, PHTF2, RAB6A, NARS1, IGF2R, CNST, B4GALT1, CERK, ANGPTL4, LRP12, BICC1, TNIK, CXorf38, GALNT7, STC1, ARF4, SVIL, VANGL1, CPT1A, GALNT10, AFF1, TOMM70, AHR, BIRC6, KAT6B, RUFY2, MT2A, GNB4, RBPJ, NFIA, UXS1, PAK2, NIN, SLC36A4, MFAP3, MAP4K5, SLC20A1, ACER3, ASAH1, TMEM123, MLPH, GABRE, MINDY2, PDIA4, FADS3, MTR, SETX, ABCC3, ADAR, FNIP2, RICTOR, MBOAT2, MMP1, STK39, ERN1, ITGB1, MAGI1, LAMC2, PI4K2A, PTX3, TXNDC12, ITGA1, SLC12A2, TMEM39A, PURA, ARFGAP3, ZC3H12C, NCEH1, NCOA3, GPR161, PSMD7, EI24, RBM24, HEG1, MED14, PPP1CB, PTP4A2, SATB2, UBE3A, SH3PXD2A, ANXA5, TRIM44, GALNT5, PTPN12, SFMBT1, AQP3, DNAJC16, SBDS, GFPT2, LUZP1, CALM2, WNT7B, ROR1, BNIP3L, SMURF2, LTBP1, CCBE1, RORA, SAT1, SLC25A24, RASSF8, TCP11L2, NUCB2, TNFAIP3, PTGS2, MUC5B, ACSL5, NUFIP2, AHCYL1, CDS2, SEC24D, IQSEC2, CDK13, EIF4G3, DDI2, RIN2, CCNYL1, FSTL1, PRKAA2, GRB10, NEO1, MT1X, USB1, PSMA6, ANTXR2, MYO10, ZEB1, OTUB2, IDS, MSRB3, FRMD6, ZBTB20, AGO4, ALDH2, TGFBR2, CLMN, ISM1, TMEM156, C6orf89, SATB1, LMLN, CLIP1, COXFA4L3, PPP1R12A, LRRC58, PDCD6IP, RCN1, TGFBR1, APCDD1L, FOXN2, KTN1, AKIRIN1, MYL12B, ERC1, MAP4K4, STRN, EMP2, GTF2A1, TMCC1, ZCCHC24, NUP58, SLC38A1, IER3, KRTAP2-3, NAV1, RAB31, ATP11A, S1PR3, FHOD3, MAP3K2, CD82, SETD7, ATP2B1, CDH11, PLAT, ACTG1, NOTCH2, P4HA2, GALNT1, EDEM3, FHL1, IFNGR2, DOCK5, CD47, ARL5B, MMP9, HSPA13, VPS26C, SACM1L, HIVEP2, TAB3, ELK3, RBBP4, PLAU, ODC1, ITCH, DCP2, MAP2K3, PDE4D, DLG1, SPTLC1, ICAM1, SLC7A1, JAG1, MED13, AMIGO2, LARP6, CCDC88A, BMP2K, SGMS2, FBN1, ATP8B2, SEC24A, DUSP6, SH3PXD2B, STAG2, ZNF652, BPTF, PPP3CA, DNAJC3, PLCB1, ARIH1, SDC4, SIX4, ANKRD1, SYNJ2, ACVR1, F2R, ENDOD1, BMPR2, SURF4, NSD3, RBMS2, USP12, PAPSS2, IDI1, PI4KA, AFAP1L1, RAN, UBE2V2, ZC3H12A, CYB5R4, PDIA6, STAMBPL1, STAT5B, TRAM2, SSR1, DUSP10, ROCK2, SSBP3, CREBL2, PTEN, BLOC1S5, MRC2, MAN2A1, RPS6KC1, ZCCHC14, NOL4L, ITGB5, BRAF, CDC50A, SSH1, LIFR, AMPD3, IRAK2, MAP1B, NRP2, CAPN2, TIMP1, EFCAB14, KIRREL1, TMED7-TICAM2, CHPT1, SH3RF1, ACSL4, RAI14, RGPD6, MLEC, ARHGAP31, CXCL1, ELK4, BIRC3, ADAM17, ME1, CDK2AP1, PLK2, TACC2, TMTC3, POU2F2, NFIB, TAB2, BCL10, ELL2, TMCC3, UACA, PPP2R2C, FMNL3, RFX3, NRIP1, ZSWIM6, ARID2, ATP2B4, SPRY4, GFPT1, ARRB1, LGALS8, CSF2, ARHGAP5, CDKN1A, CEBPG, ZNF462, RFX7, TRIB1, HRH1, MMD, TGM2, TTL, SLFN5, ILDR2, F2RL1, EDIL3, MTRR, ADAM19, BMF, AGO3, DDAH1, CALU, CMPK1, INHBA, B3GNT5, GCNT2, SEC22B, LCOR, EPN2, PLXNA2, SIPA1L1, UBLCP1, TGFA, PRTG, MET, FNDC3B, PIP4K2A, MYL12A, SMARCA1, ITGA6, C12orf75, NRP1, AREG, SP3, TFPI2, TMEM33, DNMT3A, SYT17, MLF1, MFSD1, GALNT4, ANKRD46, FOXJ3, PDE8A, THBS1, MMP14, B4GALT6, KLHL5, EPHB2, QSER1, SH3D19, MALT1, ZMIZ2, PRNP, NAB1, MCTP1, TMED10, SLC6A6, TXNL4A, DPY19L3, AKAP12, MTF1, DEGS1, CHD9, IL1B, SLC39A14, TGFBR3, PANX1, MTCL2, NCOA6, TSC22D1, JARID2, MAPK6, KDELR3, TFPI, SKIL, DYSF, TNFRSF10B, SLC35F2, ZNF532, PITPNB, ZBTB1, FYTTD1, EGFR, TM9SF2, HERPUD1, NUS1, SH3GLB1, PLOD2, CEMIP, SFT2D2, ADAMTS12, ZEB2, ABCC4, DOCK10, URI1, CDCA7L, PLEKHG3, TNFRSF10D, CANX, TRAPPC6B, APBB2, HMGA2, NFAT5, ARSJ, UBL3, CHRNB1, IQGAP1, TNFAIP2, PPARA, SLC25A37, SEC31A, DOCK11, SLC35G2, ENAH, PODXL, CXCL8, ATP9A, MCFD2, IL6ST, VEGFC, IREB2, KIAA1549, CSF3, TNFSF15, DOCK4, SLC26A2, HIP1, DSE, UBTD2, JAK1, CCDC69, TNRC6B, SEC24C, LRRC8E, N4BP2, LPXN, COG2, CSF1, LIF, VLDLR, SLC30A7, ST3GAL1, EDEM1, CREBRF, ARSB, CDC42BPA, PTGES, TET2, PDXDC1, SLC41A2, LNPEP, OSMR, SARAF, BHLHE40, IL13RA1, LMAN1, SRC, ZC3H15, LDLR, MICAL2, ATXN1

Column: 44319_2024_282_MOESM4_ESM.xlsx-DEGs_of_MDAMB231-Differentially_expressed_genes_upregulated_by_knockdown_of_ZCCHC24_log2_FC_0_4_padj_0_05
Genes (428): KHNYN, CDC25B, DHFR, RBM15B, HECTD3, AMOTL2, CIRBP, SKI, BRD9, H2AX, TERF2IP, DUS1L, ADM, MIDN, RPS28, GPAT2, CYC1, UIMC1, TACC3, SLC6A8, KATNB1, PPP4C, ZDHHC8, POM121C, ABCF2, RPS9, PPP1R13L, GTF3C1, PCNA, XAB2, PAWR, TRAP1, SMARCD2, SCAND1, MTA1, LETM1, ACBD6, FOXK1, SMPD4, PNPLA2, NOA1, HRAS, CLSTN1, RTL8C, MICALL1, TYK2, MCM7, AURKB, TMEM245, POLE, PPP1R14B, WDR3, VAC14, RALGAPA1, INCENP, FBL, FMNL1, ZNF317, SYDE1, RECQL4, MLXIP, RRP1B, JRK, H2AC6, NFIC, PPP1R12C, RNF44, IER5, REPIN1, JPT1, GRK2, NOP56, SMARCB1, SLC35A4, CTSC, TBC1D2, PRDM4, COPG2, PEX6, TRMU, DDT, LTBP4, TNRC18, IFRD2, NR2F2, MRPS30, PPP1R16A, PRPF6, FEN1, NOB1, LDOC1, IMPDH2, CAMTA2, SNAPC1, TSEN34, FST, CDCA5, MTSS2, MRPS2, PABPN1, BTBD3, RBM42, NDUFV1, SPPL3, CC2D1A, POLR2M, TBC1D4, EPN1, NHERF2, ZWINT, VPS4A, DPP3, SMAP2, RNF7, FJX1, MKNK2, ELAC2, SFN, APEX1, KIF22, CENPB, PLK1, ZZEF1, EVI5L, UHRF1, ATG2A, UBALD2, NAT10, SLC25A3, CAPN15, RPS15, MPST, DDX39A, SBNO2, RPL13, SH3GL1, BSG, PNPLA6, DHX33, SSRP1, SHCBP1, MACROH2A1, RPS5, MAZ, TRAPPC5, NOG, PREB, COLGALT1, PABPC4, WEE1, TACSTD2, RAB11B, THOP1, APH1A, FLOT1, H4C3, CANT1, MYBBP1A, TOR4A, MTHFD1, EBNA1BP2, LATS2, THAP4, STRN4, NUDCD2, CCHCR1, H3C14, RPL3, DOT1L, RPS3, SPPL2B, STK11, H3C10, ARF5, ZXDC, EIF3B, FARSA, CAD, DCAF15, ZYX, GIGYF1, VPS33A, MFHAS1, TAP2, EFNB2, CD81, ESPL1, RRM2, IMP3, LSM14B, DCAF16, CYTH1, MOGS, GTF3C5, EEF1A1, EIF4EBP2, THEM6, SOX12, H4C8, CCNL2, CARM1, SAMD1, EIF3C, FASTKD4, TATDN2, PRPF4, HNRNPA0, DHX34, GBA2, PIK3R2, NADK, AHCY, RTN4, MYO19, CABIN1, RPL41, GOLGA8B, PFAS, PAK4, UBE2C, NDUFS2, VPS51, MRPL4, TRMT112, CBX6, ZBTB7A, GPAA1, ANAPC11, MED16, SSBP4, ZNF496, F8A1, PMPCA, LONP1, BOP1, CDCA4, IPO4, ZNF316, SNRNP70, TYMS, GEMIN4, POLR1C, MGAT4B, VIM, STK35, RPL36, RPL18, WRNIP1, SLC25A6, RCC2, SMARCA4, STK40, H3C13, H4C2, NUMA1, MAP1S, CPSF1, CLUH, RPS16, RNPEPL1, PSPC1, RABGGTB, SCAF1, NPRL3, TIMM50, ADI1, CDK4, LLGL1, CFAP298, SLC37A3, EIF4A3, NCAPD3, UQCRQ, EML3, ZNF282, TBL3, ZNRF1, ZNF598, NIBAN2, H2AC19, PTMA, PKN1, LPCAT1, MCM5, FURIN, RPS6, RBSN, LMNB1, MCM2, SCRIB, GMNN, CSNK1G2, CEBPD, TMEM158, JUND, H4C14, GNA11, PDCD11, TIMM44, TFDP2, PKP3, SLC37A4, TRMT1, KHDRBS1, POLRMT, TCOF1, WDR6, SNRPB, PELP1, ABL1, IRAK1, FAM171A1, PRMT5, TXNIP, KLC2, TUBB3, RALY, KAT2A, SH3GLB2, AP1M1, UPF1, DAPK3, H2BC12, NUDT16, FBXL6, PTOV1, DYNC2I2, ELL, ARHGEF18, XPO6, RHOT2, EZH1, POLD1, SNRPD1, H1-4, PAXBP1, ENTREP3, YWHAH, LMNB2, GPS1, HACL2, PTMS, MGAT1, H2AC11, RPS19, TBL1X, DLC1, DHX30, ABHD17A, RHOG, ARL4C, DENND4B, ERCC2, RNF4, MAML1, PCCB, KIFC1, RRP1, POLDIP2, DDX11, ARHGDIA, ZNF395, RPS17, FAU, TMUB1, RAD54L2, CSK, RPL13A, SRF, FAM162A, NOP58, CCDC124, PLAGL2, SEH1L, HNRNPA1, CCND3, CTC1, SLC39A1, RPS12, RNF220, IRS2, WBP2, FOXRED1, TPX2, FRAS1, IRS1, ARID3A, ATP5MC1, TMEM259, TONSL, ABHD14B, ARHGAP39, KMT2B, ROMO1, HMGN2, MCM3, ZNF558, SLC25A44, PIM3, H4C11, RPLP1, COL8A1, WDR1, FAT4, GRK6, RPLP0, REXO1, TXNDC5, BAHD1, ZSCAN18, ARPC1A, MRPL12, MDN1, TTYH3, KLHL11, NUDCD3, TOP3A, TSC22D2, DVL2, RETREG2, MCM4, DDX54, POLR2D, PLEKHM2, RGMB, PLXNB2, RRM1, MLLT1
